Source: Rummagene, which extracts columns of genes from supplementary tables. Genes are given as human symbols even where the study used another organism, and not in the table's order.

Genes (19): ALDH16A1 ALDH7A1 ALDH3B1 ALDH3A1 ALDH1A3 ALDH1A1 ALDH6A1 ALDH4A1 ALDH18A1 ALDH2 ALDH5A1 ALDH9A1 ALDH1B1 ALDH3A2 ALDH1L2 ALDH1A2 ALDH8A1 ALDH3B2 ALDH1L1
Column: 10528_2021_10178_MOESM1_ESM.xls-Sheet1-Gene; 10528_2021_Article_10178.nxml--Gene; 10528_2021_Article_10178.nxml--ALDHs
Caption: Supplementary file1 (XLS 50 KB)

Genes (9): ALDH8A1 ALDH5A1 ALDH9A1 ALDH1L1 ALDH7A1 ALDH1B1 ALDH4A1 ALDH6A1 ALDH2
Column: 10528_2021_Article_10178.nxml--Unnamed_0
Caption: of ALDHs was significantly associated with shorter OS and PFS of HCC patients (Table **3**)  Correlation of ALDHs mRNA expression and clinical prognosis in HCC by Kaplan–Meier plotterHazard ratioALDH1A1ALDH1A2ALDH1A3ALDH1B1ALDH1L1ALDH1L2ALDH2ALDH3A1ALDH3A2ALDH3B1ALDH3B2ALDH4A1ALDH5A1ALDH6A1ALDH7A1ALDH8A1ALDH9A1ALDH16A1ALDH18A1

Paper: PMC9270301
